Paper: PMC4189926
Source: Rummagene, which extracts columns of genes from supplementary tables. Genes are given as human symbols even where the study used another organism, and not in the table's order.

Column: mmc1.pdf-22-Gene; mmc1.pdf-23-Gene
Caption: Supplementary appendix
Genes (5): FANCL, MMP8, PCDH7, SCN1A, VRK2
